Paper: PMC10815291
Source: Rummagene, which extracts columns of genes from supplementary tables. Genes are given as human symbols even where the study used another organism, and not in the table's order.

Column: MCS006275Al.nxml-Table_1-Gene
Genes (22): ANXA9, BRAF, DNAH8, DYRK1A, FCRLB, FGFR1, FLOT2, FOXD2, FOXO1, KRTAP4-5, KRTAP5-5, LCE4A, LFNG, MTMR1, PHRF1, PITPNM2, RNGTT, SAXO6, TENT5A, TMIE, ZNF180, ZNF8
